Paper: PMC5940770 (part 2 of 49)
Gene lists read by software from the paper's tables and supplementary files (Rummagene). Names were converted to human gene symbols, whatever the organism studied; row order is not kept.

Column: 41598_2018_25357_MOESM5_ESM.xlsx-Immune_signature-Tamborero_2017-Unnamed_10
Caption: Analysis of the individual immune cell type signatures (Supplementary Table **6**)  Supplementary table 6
Genes (15): COCH MEFV PLA2G6 CD36 CHIT1 FRYL CYLD CD69 H4C12 LRRC42 GATA2 DYSF KIR2DS5 EPN2 CLEC10A

Column: 41598_2018_25357_MOESM5_ESM.xlsx-Immune_signature-Tamborero_2017-Unnamed_11
Caption: Analysis of the individual immune cell type signatures (Supplementary Table **6**)  Supplementary table 6
Genes (15): MARCO FCAR KIR3DL1 RRAD GOLGA8A CD8A DOCK9 HDC ICA1 GALC CSF1R CR2 CLEC5A CDK5 NFATC4

Column: 41598_2018_25357_MOESM5_ESM.xlsx-Immune_signature-Tamborero_2017-Unnamed_12
Caption: Analysis of the individual immune cell type signatures (Supplementary Table **6**)  Supplementary table 6
Genes (13): IL10RB COL8A2 MMP12 FCGR3B KCNK5 KIR3DL2 DTNB XCL1 CETN3 ICOS HPGD CTNS PTGDR2

Column: 41598_2018_25357_MOESM5_ESM.xlsx-Immune_signature-Tamborero_2017-Unnamed_13
Caption: Analysis of the individual immune cell type signatures (Supplementary Table **6**)  Supplementary table 6
Genes (13): ITM2A KIR3DL3 CSE1L MNDA FOXP1 FCRL2 F13A1 TBC1D5 ELAPOR1 KLRF1 HPGDS HES1 COLEC12

Column: 41598_2018_25357_MOESM5_ESM.xlsx-Immune_signature-Tamborero_2017-Unnamed_14
Caption: Analysis of the individual immune cell type signatures (Supplementary Table **6**)  Supplementary table 6
Genes (14): FABP4 KIT GLDC FPR1 GEMIN6 LRBA MAF FYB1 MRC1 H1-2 LGALS1 TBCD CTSK KIR3DS1

Column: 41598_2018_25357_MOESM5_ESM.xlsx-Immune_signature-Tamborero_2017-Unnamed_15
Caption: Analysis of the individual immune cell type signatures (Supplementary Table **6**)  Supplementary table 6
Genes (13): CXCL5 TRA GNLY MS4A6A FZD2 FPR2 HNRNPH1 SPON2 MAGEH1 GNG7 MAPK7 NAP1L4 HRH4

Column: 41598_2018_25357_MOESM5_ESM.xlsx-Immune_signature-Tamborero_2017-Unnamed_16
Caption: Analysis of the individual immune cell type signatures (Supplementary Table **6**)  Supplementary table 6
Genes (14): G0S2 KLHL7 INPP4B PMEPA1 GPT2 HLA-DOB EZR NUP107 GSTT1 MRTFB PELO MAOB CD101 CYBB

Column: 41598_2018_25357_MOESM5_ESM.xlsx-Immune_signature-Tamborero_2017-Unnamed_17
Caption: Analysis of the individual immune cell type signatures (Supplementary Table **6**)  Supplementary table 6
Genes (11): KRT80 GUCA1A MYO6 PHF10 GZMA DNASE2B IL5RA PLEK HLA-DQA1 KLF12 MLPH

Column: 41598_2018_25357_MOESM5_ESM.xlsx-Immune_signature-Tamborero_2017-Unnamed_18
Caption: Analysis of the individual immune cell type signatures (Supplementary Table **6**)  Supplementary table 6
Genes (10): HS3ST2 GZMH MYO7A KBTBD11 LAMC1 EMP1 PPP2R5C PRSS23 MPO HPSE

Column: 41598_2018_25357_MOESM5_ESM.xlsx-Immune_signature-Tamborero_2017-Unnamed_19
Caption: Analysis of the individual immune cell type signatures (Supplementary Table **6**)  Supplementary table 6
Genes (10): PASK LMAN2L FDX1 RPA1 MAP3K1 LCORL MS4A2 PTGIR GZMK KCNH2

Column: 41598_2018_25357_MOESM5_ESM.xlsx-Immune_signature-Tamborero_2017-Unnamed_20
Caption: Analysis of the individual immune cell type signatures (Supplementary Table **6**)  Supplementary table 6
Genes (10): LMNB1 NR0B1 FN1 SEC24C IL2RB ST8SIA4 PDCD1 MMP12 CXCR2 KMT2A

Column: 41598_2018_25357_MOESM5_ESM.xlsx-Immune_signature-Tamborero_2017-Unnamed_21
Caption: Analysis of the individual immune cell type signatures (Supplementary Table **6**)  Supplementary table 6
Genes (9): SLC25A12 POMT1 LCK MYO15B MS4A6A KCNJ15 STAB1 PPM1H GM2A

Column: 41598_2018_25357_MOESM5_ESM.xlsx-Immune_signature-Tamborero_2017-Unnamed_22
Caption: Analysis of the individual immune cell type signatures (Supplementary Table **6**)  Supplementary table 6
Genes (11): GPC4 NEFL PRG2 MPL NUDT9 SRSF10 RCOR3 PTPN13 MPZL1 IGL LILRB2

Column: 41598_2018_25357_MOESM5_ESM.xlsx-Immune_signature-Tamborero_2017-Unnamed_23
Caption: Analysis of the individual immune cell type signatures (Supplementary Table **6**)  Supplementary table 6
Genes (10): NKG7 NFATC3 PDXK FABP1 PVALB PTGS1 TRA ANOS1 MGAM RNASE2

Column: 41598_2018_25357_MOESM5_ESM.xlsx-Immune_signature-Tamborero_2017-Unnamed_24
Caption: Analysis of the individual immune cell type signatures (Supplementary Table **6**)  Supplementary table 6
Genes (11): SH3TC1 FABP5 PPARG PCM1 MARCO RRP12 MEF2C PIK3IP1 SCG2 MME UBE2L3

Column: 41598_2018_25357_MOESM5_ESM.xlsx-Immune_signature-Tamborero_2017-Unnamed_25
Caption: Analysis of the individual immune cell type signatures (Supplementary Table **6**)  Supplementary table 6
Genes (11): SIAH1 SIRPG PREP PDE4B ME1 YME1L1 MICAL3 FADD PCNX1 PTRH2 SIGLEC6

Column: 41598_2018_25357_MOESM5_ESM.xlsx-Immune_signature-Tamborero_2017-Unnamed_26
Caption: Analysis of the individual immune cell type signatures (Supplementary Table **6**)  Supplementary table 6
Genes (9): SLC18A2 RAP1GAP SLC7A10 SMPD3 MS4A4A TIMM13 MFAP3L S100A12 MS4A1

Column: 41598_2018_25357_MOESM5_ESM.xlsx-Immune_signature-Tamborero_2017-Unnamed_27
Caption: Analysis of the individual immune cell type signatures (Supplementary Table **6**)  Supplementary table 6
Genes (10): PHC3 SIGLEC5 SLC24A3 MINPP1 OSBPL10 SYNJ1 ZAP70 SMAD1 SLC26A6 MSR1

Column: 41598_2018_25357_MOESM5_ESM.xlsx-Immune_signature-Tamborero_2017-Unnamed_28
Caption: Analysis of the individual immune cell type signatures (Supplementary Table **6**)  Supplementary table 6
Genes (9): RPS24 TAL1 PNOC SLC22A4 SLC7A8 ST8SIA1 TGIF1 PCOLCE2 POLR2J2

Column: 41598_2018_25357_MOESM5_ESM.xlsx-Immune_signature-Tamborero_2017-Unnamed_29
Caption: Analysis of the individual immune cell type signatures (Supplementary Table **6**)  Supplementary table 6
Genes (9): TPSAB1 SLC25A37 PSPC1 QRSL1 PTGDS STK39 THBS1 RPS7 SYT17

Column: 41598_2018_25357_MOESM5_ESM.xlsx-Immune_signature-Tamborero_2017-Unnamed_30
Caption: Analysis of the individual immune cell type signatures (Supplementary Table **6**)  Supplementary table 6
Genes (9): THADA RPS9 REPS1 TECPR2 TPSB2 RAI14 SCN3A TACSTD2 THBS4

Column: 41598_2018_25357_MOESM5_ESM.xlsx-Immune_signature-Tamborero_2017-Unnamed_31
Caption: Analysis of the individual immune cell type signatures (Supplementary Table **6**)  Supplementary table 6
Genes (9): TNFRSF10C SLC15A2 VWA5A TOX RPP38 DBNL DCSTAMP SCARB2 TIPARP

Column: 41598_2018_25357_MOESM5_ESM.xlsx-Immune_signature-Tamborero_2017-Unnamed_32
Caption: Analysis of the individual immune cell type signatures (Supplementary Table **6**)  Supplementary table 6
Genes (7): TSHR VASH1 SCG5 SLC7A6 TKTL1 SPIB CCL13

Column: 41598_2018_25357_MOESM5_ESM.xlsx-Immune_signature-Davoli_2017-Signature_Gene
Caption: Analysis of the individual immune cell type signatures (Supplementary Table **6**)  Supplementary table 6
Genes (64): C1QB CD3D KMO RCAN3 CD28 NR4A3 HRH1 STYK1 CCL8 GDPD3 CXCR3 CFP PILRA RENBP ICOS SLAMF1 FOXP3 TNIP3 BANK1 CD3G SAMD3 EOMES SLC35D1 CD19 CXCL9 CD55 FCGR3A CTLA4 C1QA FCMR HAVCR2 TRAT1 CISH CXCL16 NPL CD5L C1QC CXCL10 KLRG1 CD40LG IL2RA BCL11B ANPEP NCR1 CXCR5 CD40 GZMK CD3E IGFBP4 CD79A PLCG2 DNASE1L3 KLRK1 NKG7 CXCL11 ITGB5 TBX21 PDCD1LG2 ITM2A IL7R GZMA CD79B MERTK AMIGO2

Column: 41598_2018_25357_MOESM4_ESM.xlsx-Pathway_database-Unnamed_2
Caption: we queried the induced DE genes in the MSigDB database32. Nine of the top 1**5**  Supplementary table 5
Genes (752): CASP3 GUCY1A2 AARS1 BLK AKR1C1 ADI1 ADORA1 ABCF1 CD4 SLC25A11 ABI1 ATG12 ATP1A4 AR A1BG ACTN4 ACHE BCL6 CDA BPNT1 JMJD1C APOA1 CHRM5 ARCN1 ACTR2 B2M ACER1 GLS RAB3A ABCC2 SLC10A6 AP3M1 GPR37 DNAJC3 MAPK1 ARID1A ATG4C IKBKB PPBP ALKBH2 ARF1 ACO1 ACCS AMDHD2 APPL1 DMBT1 CDK5R1 CD80 BRS3 DCP1A DNA2 SLC18A1 BAIAP3 ALOX12 ANP32E AKR1C4 POLA1 F10 ALDH1A2 ADIPOQ AK5 GH1 KCNJ1 BAK1 AKTIP GTF2A1 ALG5 CYCS APOL3 CD9 CBX3 BRF2 DARS1 DKC1 B3GNT5 ADIPOR1 ANGPTL7 CYP11B1 ATOX1 EHMT1 ADCY3 ANKRA2 CHAT CDKN2A KNL1 AHSP ANK1 ABCG2 ABCD3 CD40LG PLA2G10 ACVR2A DCLRE1C BCR ACTA1 ASNS ACSL4 FAU CD2 AP2M1 AKR1B1 ATR BRF1 CSF1 CD14 A2M AHSA1 EDF1 ACSL1 CA1 ALDH8A1 ABCA3 AFG3L2 CP ANLN SLC10A1 AKAP5 AP1M2 AGPAT1 ABAT ABCD2 DIS3 BMF PTGDR2 APH1A ADAM9 A4GALT AARS2 AASS EGF BRAF BLNK SLC15A1 CACNA1B CCT8L2 ADSS2 CCL3 CD24 BCOR CEBPB ADRA2C CPE AKR1B10 ERCC2 AP3B2 CAV3 COX10 MBOAT7 CHEK1 EEF2K HNRNPA0 ST3GAL1 CHEK2 CSNK2A1 ATF1 COL4A1 SLC30A1 ADORA2B AHR GNB1 ADRB3 EGFR BCL3 AIFM3 AMIGO1 ALDOB ANAPC11 EEF1A1 AP2A1 POLR1A MYH10 ATP4A AKAP4 ALDH9A1 AIF1 ADH1A ATP6V0A4 ARRB1 ANG CSF2 CDK5 APOA2 DYRK2 ACVR1B ITPR2 ANAPC1 ACTL6A BANF1 ATP1B1 AKAP8 GPR17 CD44 CD81 CCS HTR1A CBL OPN1LW ACE BCAN ABCE1 ATF7IP DPM1 H2AX ABCC5 CRK ADAM12 CCND1 ARSB ALDH5A1 RHAG ADCY5 DNM1 EXO1 CNTF CHRM3 EIF2AK2 AKR1C2 C2 ALDH18A1 GPAT4 DGCR8 ALDOA AP4B1 ITGA1 ACP1 CABP4 CHST1 CLCF1 ATXN1 AK1 APRT ADK BCS1L EEF2 ARNT ACLY AGRP BOLL API5 CTSG BMP4 AHCTF1 ATP6V0A2 ARF3 MRPL42 DAD1 ALAS2 DUSP16 ADRA1A CLK1 ADPRH ARHGDIB GTF2F1 CD247 AGT ANAPC10 IFNG BCL10 CARM1 CHMP1A ABCA1 CACNA1A SERINC1 ABCA4 ACVRL1 ALDH6A1 B3GALT6 CRYZL1 CMA1 APC2 AKT1S1 ADCYAP1R1 BAG4 FYN LPCAT1 ANPEP IMPA1 CGA ALK AIPL1 BCL2 ANGPTL3 ABHD5 DAGLA PRKAA1 APC APOA4 GNA11 FARP2 CD207 ABCD1 ALX1 SLC22A1 C1D ELL CASR CCR5 ALG2 ART1 CBLB CD1D ABCB6 DLD CDC40 ARHGEF10L ADAMTS14 CNP DPM2 SLC35D1 ACTC1 CFL1 BTK JAML SLC12A1 ASMTL ARHGEF2 AKAP9 ANXA1 GJA1 AS3MT CEL AKAP13 F2 ADAP1 GPX1 TAS1R1 CTDP1 AP4M1 ADRM1 EIF2AK1 HRAS EIF1AX AANAT CD276 ARL8A ACOT11 ATP7A MT-CO1 AMPH CDO1 DCC ADCY1 B3GNT2 CYP51A1 CHMP2A KCNA1 BCAR1 CALR ARSA ASPH ADAM17 AKT1 EPAS1 AGRN ANP32A CEBPG CLASP1 AMY1B AICDA ABR ADH7 ACADVL A1CF ETF1 ACADL PTPRA DPP4 CDC23 CCNT1 ACTB ANGPT1 BTRC CHD1 CDIP1 GSTA2 CCNA1 CD28 FOLR1 HNRNPA2B1 B3GALT4 AURKA DBH COL1A1 AQP1 AXIN1 EIF4G1 AKAP3 ABI2 ATP6AP2 EDNRA ATF4 CNPY3 MT-ND1 ARF6 FOXP3 CELF1 AREG CYP1A1 ERCC3 BCAS2 DNAJA3 PSMA1 MFN2 DDX23 CDC45 ABCB1 AGL ACMSD APOB CDK7 BEST1 ACSM1 ADAP2 ASF1A ATP10A IKBKG CCR2 ABCB9 ALDH1L1 ARAF PCNA CHRNA1 BFSP2 COG2 CNDP2 ADAM30 DYRK1A APAF1 HK1 ARFIP2 DDX18 AGFG1 ACO2 DDOST EPGN NMT2 ACADM GNAI1 CUBN FKBP1A BMX BLM KCNMB1 ADCYAP1 AZIN1 BMPR1B URI1 ALG12 CRLS1 APTX IRAK2 CPB2 CCNB1 APP ACOX2 AACS ABCC4 CEPT1 CLP1 ADAMTS8 ACSS1 CHIA CREBBP ADA CNOT11 LZTS1 BHLHA15 DCPS ANKRD7 GPC1 ADRB2 GNAS ABL1 BTC ANXA9 CPA1 AIFM1 ABRA AFTPH CD34 CDH23 ACTA2 ATP12A ABCG1 CDKN1A CPEB1 CKLF C5 ADAMTS13 ALPI ABCA2 HCN2 APOBEC3F ANKH IFNA1 ADH4 APBB1IP NELFB CCL2 CAB39 BUB1 GATA3 AIMP1 ALG1 BCHE FIG4 APBA1 AP1B1 ARHGAP35 GRIA1 ADM CENPE COASY ATP1A1 CTNS AUH ACAA1 CARTPT CAMK2A CDK8 AGA E2F1 ARHGAP5 ADSL MAOA CUZD1 AZU1 ALB MAP3K10 AATF IRAK1 C5AR1 BSG CCNE1 EIF2A APCS CACNA1S ACVR1 ADORA2A ASAH1 CABP1 BRCA2 BPTF ACOT7 ARHGEF18 CDKN1C ABT1 EPB41 SPRTN CSF2RB BIRC5 AFAP1L2 AADAT EYA2 ACTN1 BRCA1 ATXN3 ADH1B APOE CCAR1 ACE2 FGF1 ALDH4A1 CNTFR B4GALNT2 CCNC ADAM10 ATP2A1 DLAT SDHAF3 C1QA CHST11 CCL11 ADD1 BMP2 APBB1 ACACB ABCC8 B4GALT7 HDAC1 SLC2A1 ACD AGTR1 LSM10 AFF2 APEX1 ALS2 CDC6 ELF3 COPS5 AASDHPPT BABAM2 CYP11A1 CD160 AKR1D1 ATP5F1A FUT1 CPSF1 MCM3 ATG4A AGER ALDH1A1 ATRX APOBEC3G B4GALNT1 INPP4B CHRFAM7A CALM1 HSPA5 B4GALT1 CNOT2 ACR ADH5 ABCB7 CASP10 SENP2 BMAL1 A4GNT ADCY10 CREB1 KCNK1 BET1 CD79A AMBP CASC3 ARAP1 AKR1C3 AKAP7 DDX17 CERS1 ADO CUL2 ADAR ALDH1B1 AGXT2 POLR1G ADRA2A COL10A1 AGXT AMT AQP9 AGTR2 ACTL6B ARHGEF9 ALCAM B3GNT6 AIRE ANAPC2 COL4A2 ACIN1 CCT2 AMFR ACAT1 BDKRB2 GNAL CD40 ACAN ATP5IF1 AOX1 AKAP11 ALAD CLDN1 DDX1 AAMP ABCB4 CABIN1 RTP3 AADAC LPCAT3 PPARD AK3 AKT2 ATM ABI3 ACACA ERCC1 BIRC2 CCNH DAXX CAT DUSP3 ADAMTS2 AGAP2 AAAS ACOX1 ABCA10 CDC14B HGF VEGFD ACAP1 SLC16A10 ABO ACTR1A CHUK BCAT1 IGF1 AIP C3 CDK1 ACTN2 ALDH1A3 AGGF1 CALCA FAF1 AHCY AKR1A1 ADRA1D CD47 BPGM ARID4A AMOTL1 ARHGEF11 BBS4 ALDH3A2 AIFM2 CYSLTR1 PDE10A CDK11A CCDC88C GABBR1 IL10RA ACVR2B BLVRA APPBP2 ASIC2 ACAD8 AMOT INTS11 ARL6IP5 AGPS CADM1 ADGRB1 ATXN2 EED AGK ATF2 ABCB11 APOA5 AMY1A BARD1 MRPL10 DCT CEP57 AHSG BAX KIF11 GALK1 CCKAR AIM2 ABLIM1 ACTG1 CDX2

Column: 41598_2018_25357_MOESM4_ESM.xlsx-Pathway_database-Unnamed_3
Caption: we queried the induced DE genes in the MSigDB database32. Nine of the top 1**5**  Supplementary table 5
Genes (1050): ACSM2B DBNL NUP107 DNA2 ECSIT BLNK SLC12A2 CA11 MRPL10 SLC30A2 MDFI CORT GNA12 ALDH8A1 DLG4 ADAM9 LPCAT2 CES1 ACHE CDK8 ARHGEF1 DUSP4 CARS2 CD81 HDAC10 AANAT CRNN BDNF BAIAP3 ADIPOQ ABLIM3 CAB39L AICDA ALDOB COQ2 AHCTF1 CAMK2N1 G6PD CYB561 AHSG EIF2A GSTA3 ATXN1 PIF1 CLTA GABBR1 FXN COL4A1 FGA ABCB11 ITGA10 PKD2 LZTS1 CPSF3 CCNH MAP3K11 CDC20 FAF1 DYRK1A APBA1 CSF1 CGGBP1 DUSP10 ADIPOR1 ECEL1 CCR2 DCP2 CPA2 AFTPH CTRB1 CAMKK2 ACAA2 POFUT3 ATF3 ACTC1 ATXN10 CYSLTR2 ALPL CD79B CERK EPM2A ADAM10 CA9 CEBPA ACTR1A ATP7A DPM1 ANK3 ALDH1A1 SLC15A2 CDC25C ATP6V0A2 B3GALT6 ACTN2 SLC13A1 CD79A BCAN MCM7 CTDP1 AP1B1 ADCY4 CLN3 EHF ADAMTS9 CFTR ALAS2 GTF2A1L HCLS1 ATP4B BRAF FES DDX20 HNRNPD EP300 APOA5 CSDE1 AKT1S1 CD24 BAAT FOLR1 DOP1A ARIH1 CX3CL1 CARTPT MED1 DIAPH1 GEMIN4 SCN10A AP2A1 CHMP2B ASIC1 CDC16 CD276 ECE2 ABI1 AMBP CDKN2AIP CDCA5 GABARAP INTS1 DLAT MYH6 GRK1 CTSS CISH FOS GNA13 DHCR24 B3GNT5 GNAS CEP290 ETF1 AIMP1 CREM GRK3 ARL6IP5 AKAP5 CUL5 C5 COASY DYRK2 ITPR3 B3GNT2 RTP4 A4GNT CDK2 DLD ADD1 ATP10B ATF7IP CENPA GINS1 B4GALNT1 ARID4A CCNT1 AGPAT2 IL22 ACAN CCDC88A ABCC8 CCNB1 AP1G1 BUB1 AGGF1 ACVRL1 IFNA10 CYP11B2 ASNS ADAMTS2 CARD11 CAPG DOK1 GSR CACNA1B ABLIM1 ABR ACVR1B EIF2AK2 DCT AVPR1A GUCY1A1 POLR1B ACO1 BRSK1 ABCA2 ADRM1 ERCC4 CHRNA2 IKBKB ACD APEX1 COPA ALX1 ALDH2 ARTN BMAL2 APOE FURIN ANAPC11 EIF1 H2AZ1 ACADM ATF4 CYP3A4 ATG3 ENTPD4 ACOT7 ARF1 FADD ADORA1 CABIN1 CNTRL GDA ST3GAL2 CACNA1F DCP1A DDOST CHAF1A ALB CXCR2 CD74 ADH1B ACOX2 ALMS1 ATP10A BET1L GTF2F2 BMP4 IKBKE ABCA3 GLMN COL1A2 AKR1D1 CLIP1 LPAR4 APOF CCL11 APBB1 CREBBP CARM1 COL11A1 ACTL6A NDUFA1 CHM CHIT1 COL4A2 ACTG2 CPT1A DSPP CLOCK KCNA10 C4BPB HIF1A ASF1A APTX DYRK1B ANGPT1 AARS1 CYP1A2 EHMT1 CBL AIFM3 HSPA1A ABCA8 CNOT2 IFNB1 KCNA2 POLR1C ECPAS ELANE DHRS9 ELK1 CS ADAM18 CCND2 ART3 ABCD2 AAAS BCAS2 CCR6 RHCG CTNNA3 AQP10 ATP1A2 AMPH GH1 AVP C1QBP APOBEC3G CALM1 CRYL1 FEN1 B3GNT3 LPCAT4 CAT ACSL4 EREG KIF15 H2AX CD63 BCO1 KDELR1 BNIP3 MAP3K14 CTSB DKC1 BRCA1 ART1 EGFR CA12 ANXA9 APOA2 APC CAV1 DAZ1 CANX F2R ENGASE MT-CO2 ACADL GTF3C2 ALDH1L1 PSMA2 BRCC3 CCKAR FOLR2 ACMSD ALAS1 CAMK2A ADAMTS5 BRD8 ALKBH3 KCNMB2 F2 ASIC2 BRSK2 ACAA1 DYNLL2 AOC3 CSF2RA BANF1 AASDH CDT1 OCA2 BRF1 CALCOCO1 AGRP ABCG4 ERI1 ARHGEF10L PRKACA ACP5 UCHL1 FAM3D SLC23A1 AOAH CCT3 AKR1C3 AURKC EED BOLL ASIC4 GALK2 GLI2 APOA1 COL4A3 ABCC2 DDX54 CYCS IL6 IL2RG ACVR1C MRPS11 CCL4 IMMP1L CDKN2B ALG3 CDK5R1 CPSF1 CMPK1 AP2S1 CD247 ARID1A AQR ACER2 CACNA1S PRKAA2 COG2 ARSB CRYAA DOLK CD207 GLB1 ACIN1 CHST12 GALNS ADHFE1 AZU1 AMT DFFA ARHGAP10 PIGA CCT6B ABCC9 DIS3 CCN2 PLA2G1B B2M POLD1 AKTIP AADAC ADAM22 GHR FGF17 ANAPC10 ACACB GPAA1 ACTA1 MAP3K7 EEF2K ACTG1 ACR FBXO11 AIM2 OPN1MW CRK ATP6V0A4 EPB41L2 CDK1 IGF2 TBCA CHI3L1 ADAM17 ARHGAP5 CCL1 ACOT1 LMTK2 EEF1A1 BPTF BLM ALDH3A2 CDC25A CCS B4GALT5 FMOD CAMP ME3 CBLC CD44 CDO1 HNRNPA1 MAPK10 AQP1 ACOT8 ATP6V1B1 CLIC4 AARS2 EPGN ANGPTL3 FYB1 B3GALT1 ADORA2A CNN1 ALOX15B SDHAF3 ATP6AP2 CASP10 CASP1 CDK5 AGRN SLC2A10 CDC42EP2 EIF4B FOXA2 ABCD1 FYN CLNS1A ALPK3 FLT1 DSCAM NCOR1 DUSP2 PPP1R9B ACSL3 KRAS GCG AGT ATP7B FARS2 APBB1IP AP3B2 ADAP2 ASAH2 AP3M1 CDKN2A ERBB2 BMP7 BLVRB GCLC ELF4 CCND1 PLA2G10 GNAI2 CLIC5 GAD1 ALKBH1 ADSS2 CD34 CTNNB1 CEBPG SLC2A1 ACADVL CD3D GRB2 APC2 AKR1A1 COG3 ACP2 ADARB2 AIP DPYD BAK1 ALDH18A1 ACTB C3AR1 B3GAT1 CDC37 ALOX15 CDC6 DNASE2 CCNC B3GALNT1 FOXP3 ARPP19 CDC45 ATP1A1 ALOX12B COX15 SLC10A2 APOBEC3F ATF2 SLC12A1 DEFB103A BBS4 DHX15 SNAP25 CSF2 CHD1 CHPT1 ESR2 PRLR ADIPOR2 C2 GNB2 GNA11 ARID5A ACVR2B ACADS ADAM12 AMY1A CASP7 EFTUD2 ABCG1 CCR3 AGPAT1 ALDOA BCO2 SLC17A5 CHEK2 BCL2 G6PC1 RPS27A DNAJB6 ADCYAP1R1 AGFG1 ANKRD27 CD274 BHMT ABL1 EXT1 MRPL12 CHUK AKR1C2 CAD ARFGAP1 BHLHE40 ARHGEF11 COX11 BLMH AMY2A ACY1 AQP9 B4GALNT2 ADK GABRA1 CCR5 CD40 IFNGR1 PDE1A CSH1 AUH GJA10 CYB5R3 ADAT1 IGBP1 RIMS1 ACSL1 CCNA2 ALDH4A1 ELL3 ATRIP ABCA10 MT-CO1 DBR1 ARL8B CCL25 AMIGO1 IRAG2 ABCA1 ABCB6 BACE2 ANGPT2 CDK11B CALM2 CIITA AKR1C1 ADM CNOT10 ATP4A KCNK10 CNTN4 BMPR1B FAM3B ADRA1A ARAP1 LY96 SF1 KHK KPNA1 ALS2 CHMP1A ANAPC4 ABCG2 CDK7 ADRA2A ABRA AXL CD2BP2 EIF3A MED21 AMOT AEBP1 CGA AIFM1 ABCB7 ACAT2 DDX19B ACACA APEX2 ATIC F13A1 CSTA ACVR1 API5 GRIA3 CCNE1 CSF1R CENPF CELSR1 BDKRB2 CSNK2A2 CERS5 ACO2 EEF2 ADAM15 BSND CARD8 CCAR1 GTF2A1 DDX23 FGR ATP2A3 CAB39 CYB5R4 CCNO AIFM2 HPX PAPSS1 CRTAM AVPR2 CACNA1C CHRNA1 LPCAT1 BET1 FAU ACTR3 APH1A ABI3 ADAR ACADSB EIF2B2 CSF2RB DDX10 LSM11 ALOX12 ANGPTL4 CHKA APEH POLB AGXT CBX1 MTMR4 MRPL13 ARAP3 KIF23 AMD1 DDX18 TAF1 BARD1 CDH1 SLC18A2 ACOT12 CCDC88C ALK ATP2C1 IMPA2 AGXT2 CHIA AGTR1 AMTN GNB1 AK1 ALDH5A1 CD2 CLCN4 BGN EIF2B5 CD9 ADCY1 ASMTL CCDC6 BCAT2 EGLN1 GABBR2 ERGIC2 CADM2 AMFR ESR1 AP1G2 ADCY7 ARFIP2 ARNT2 BCAR1 CHRM1 BMAL1 GJA1 ACTN1 DGCR8 ALG10 DNAJC3 GRIA2 AGTR2 IRAK1 ABCD3 ACTN4 ITGAV PDE10A CDC42 BRS3 KL HTR1B APP ARHGAP1 ACAP2 ACLY APOA4 ARPC4 GNA14 EGF CLN6 ATP1B2 CASP3 AMOTL1 ABCF1 AK2 FCGR1A ALG2 FSHB ABCC3 HMGA1 CCP110 AKT2 ANKH AP2A2 MIPEP ALG1 MAPDA DICER1 AK3 CASP8 ANXA1 APPL2 CLEC7A CDIPT CYP11B1 CGN CYP11A1 CYGB ARFGEF1 ADRA1B CDC25B ADRB2 ATP2A1 HEPH EIF4A3 CDKN1B CD8A CAPN1 CCT2 IRAK4 CADM1 ATG4B CASP2 PTPRB HRAS ANXA11 ARHGEF6 BMI1 BAX FAM153A CLP1 ATF6 ACY3 NFIB ATG7 ABCB4 CDK9 ASPH ITGB1 CACNA1A CTNS CSGALNACT1 ATP2A2 ABCC4 KAT2A AXIN1 ARHGDIB SLC3A2 CKM EGR1 CRNKL1 AP1AR MAP2K1 CHST11 B3GNT8 HLA-A E2F1 CALR SLC1A4 BAD ANP32A UGDH FIS1 ALDH3A1 SLC22A11 SLC10A1 ACSS2 ADAP1 B4GALT2 ADCY5 AASS BCL2L10 POLA1 BDKRB1 BST1 ENO1 DES BCL3 CR1 CEPT1 ARFGEF2 COL4A4 INPP4B AKR1B10 CLRN1 INPP5J AQP2 RIGI CARD9 CALCA ABAT BNIP1 BCL10 ACAT1 ARRB2 CLDN10 AKR1B1 AHCY BIRC3 ANAPC1 BNIP2 ACAD8 KCNA1 CD14 ADCY2 ASH1L BRF2 CDK11A BRCA2 AKAP9 CDC40 FGF1 ERCC3 ATRX ACOX3 CHEK1 ATG5 RAB3A CREBZF ADORA3 ATR CD4 FASN CREB1 B4GALT1 BAG4 DMD CDSN DAGLB APOB AHCYL1 AP3S1 ADH4 CAMK2B ABCA12 FGF10 CD1D ERO1A ADRB3 CSNK2A1 ACE2 CIB1 MTM1 ARF6 CHST10 ARRB1 BTRC ADAMTS13 DNTT ATP5F1A IL13 APCS CABP4 AMY1B CDK6 ADCY6 BTK APH1B ARHGEF2 ADH5 EIF4A1 DPM2 CHD2 ABCB9 CSF3 ACTR1B DDT ABCC5 DDB2 JAML GLS2 AS3MT CD36 CD28 AKR1C4 ABL2 EIF2S1 ACTR2 EPHA4 AIF1 APAF1 DUSP1 CD80 AMIGO2 ABI2 C1QA CTDNEP1 AP1M2 AKT1 AR AFAP1L2 TAS1R2 GCK ADI1 ADORA2B DAXX ATP5F1B ADGRB2 CYP17A1 CD40LG GUSB CCNT2 C1QB ARF3 ADCY8 KCNJ10 ADRA2B ATM ATG4D HDAC1 BID ABLIM2 LIG1 ANK1 CYP27B1 ANG C3 CHRNA7 CDKN1A DCP1B BIRC5 CLASP1 RAB11A ALAD DYNC1I1 BBOX1 ADAM2 ARHGEF12 ICAM1 FFAR1

Column: 41598_2018_25357_MOESM4_ESM.xlsx-Pathway_database-Unnamed_4
Caption: we queried the induced DE genes in the MSigDB database32. Nine of the top 1**5**  Supplementary table 5
Genes (1217): CD2 AATF ASH1L ARFGAP3 KLK8 FAS COIL MAPDA MED11 CAB39L ERCC1 ATIC ADRA1B ACTN4 ARFGEF2 APEX1 PLA2G2A KDELR2 EP300 EHMT1 AMY1C CDK5R1 GBP2 PDE1A CBX5 EXT2 CAMK2N1 ATG3 AMACR MT3 ACVR2A EYA2 ACLY ATRIP GIT1 EDEM1 IL1A MRPL12 DMBT1 CLDN11 CCL16 CFTR ALS2 SERINC1 GNB2 GRIA4 ADAMTS4 CCNH HSD17B10 GJA3 NFKBIA KIF18A ITGA11 SLC11A1 GJA4 ATP5F1C EDF1 ATP4B GSTA4 LPCAT3 CASP6 CDC6 ABCA3 CFP B3GNT2 CHRNA3 ARHGEF2 CDA EPB41 BBC3 ATP2C1 DIS3 BEST1 ATP2A3 CDK11B SLC15A3 IL18 PDCD7 MYD88 BID COL4A3 EXOSC1 CIRBP NNMT MAP3K7 AGGF1 IFNGR2 ACAN MBOAT1 ABR AKAP7 EPX ADAM28 CDC34 CD40 ARRB2 CDC40 ACADS DOLPP1 FIS1 B4GALT2 APCS NCK1 ABCG1 MYO1A DKC1 CETN1 MYH6 CALCA FLT4 DEGS1 CEP250 CBX3 GRM1 BCL6 SLCO1A2 AHCYL2 COQ3 BRAF MED1 ALDOC AHCTF1 ALDH3A2 INPP5K EIF2S2 FASN GCLC ATP6V0A4 CYP1A2 DMC1 RPS27A EZH2 DERL1 ALDH1B1 KIF23 NMRK1 ACTG1 DEK ABCC9 EIF2AK1 BMP4 BMP2 GRIA1 CELSR1 CCNT2 B4GALT1 DPYS C1GALT1 EXOC1 CDIP1 ADAM12 ADAT1 GTF3C3 CDKN2A AVPR1B ALDH5A1 CA13 G6PC2 ACP5 C1R AKR1B1 IL12A MMS19 HSP90AB1 SLC2A2 ACVR1 ARG1 COPB1 ABT1 ARFGAP1 GYS2 ACIN1 ASIC3 HGS ALDH1A1 ERC1 BMP5 ALOX12 COX11 TAMM41 C4BPB AEBP1 BMPR1B APBB1IP CYP51A1 IFNA1 CCT2 AHCYL1 CD24 DLG4 AP2A2 ARNT2 ACO2 GLI1 PSMC2 ADORA3 MUC12 DNAJB4 AMH ELK1 CRTAM BDKRB2 HMGA1 SCN11A ABCG5 NR1D1 CASP1 ABCE1 CCL27 KCNA3 ERGIC3 CHST2 ITGB3 CRKL DBH IFNG C2 HDAC4 AMBP CD86 AFAP1L2 ENPP2 EIF2B2 DICER1 IFNA14 ADAM2 MAPK11 AGTR1 GNAS EGLN2 CDK7 BUB1B ACAA1 CSF2 SLC4A3 CADM1 PRKAB1 CRK ADCY9 CIDEA EIF4A1 CDC27 AQP9 ARF6 CHIA CREB1 ASPRV1 ADGRB1 BLM ANPEP DROSHA ANP32A GET3 APOE KCNIP1 CES2 CRHR1 FOXP3 APTX ADH6 SLC11A2 CD247 LRP8 CYP17A1 GNA13 DOP1B GRM4 CASP9 NEDD1 CSTF1 FARSA ATP1B3 MTM1 IRF7 BTK MXI1 AK5 B3GNT7 CCNO PLXNA1 DHRS3 LCT GTF3C2 CAB39 SLC17A1 BMP10 AXIN1 ATP6AP1 CA1 ACTA1 CERK ABCB8 ACAT1 DDX17 PIGB ADORA2B ACACA GCLM ADAMTS13 ACVRL1 CKAP5 TBCB ATP11B BAD CCNA1 APOBEC3F CDKN1B CHEK1 ARHGAP27 CDC42EP1 INS GUSB ARFIP2 CD4 LIG4 ANGPT4 AURKB ACACB B3GAT2 CAMP KCNA2 MT-ND1 GLB1 CD36 ADM ABCB1 CDC25C CBL DPM2 CCND3 LPAR6 SLC22A2 IL6R CCP110 CEBPG ATG4A DCP2 AMY1B AGA TAS1R1 F2 ACOT2 OCA2 DHCR7 ACTN3 ARHGAP1 BRD8 AMY2A CD276 COG2 APC HIPK3 CDC42EP5 ARHGEF12 EIF2A ERGIC1 EEF1B2 DPYSL5 FAF1 IFRD1 ACTN2 HMOX1 IKBKG AASS GSS INHA CHRNA2 CANT1 ACADVL CDC42EP2 CCR6 ABAT BCL10 ARSL CXCL12 ANGPTL4 CRMP1 ACSL1 GEMIN2 ADRA1D APOC2 CPA3 ADH1A DNM1 ABCC5 ADAM9 DRD2 ADAM22 SLC16A1 CENPE FXYD2 ALAS2 FOXE1 DHDDS ATF6 CDC25B DZIP3 IKBKB CADM3 C1QC CR1 MRPL23 SLC2A1 ABCC3 GCK AIMP1 EPO ACAP3 ALKBH1 FGF17 CYP2A13 ARF3 KCNQ2 CCNC ELP3 BCAS2 ECSIT ASIC4 FRS2 AP2S1 PIK3C2A EIF4G1 ERBB2 EIF3B GABBR2 PIF1 FAM153A ADSS1 GPC1 ACSL4 HTR1D ACSL3 KYAT1 APOA4 ATP1A3 DMAP1 CASQ2 SLC12A3 FABP4 ECD B4GALNT1 ARHGDIA ARHGAP10 CUL1 CD3E GP6 BLMH EPM2A ADCY2 COLQ FEN1 AK2 CHD3 CSF3 ARPC1A INSL4 ANK3 EIF4A2 F7 CHKB AARS1 AVPR1A CD47 DSP ACTR2 ATF4 GAA COPS5 INPP1 DMTN CASP2 LAMB1 ANXA9 AIRE EMG1 ERCC4 CAPN2 CARD10 CACNA1C CYP11B2 CCR5 CYB5R2 TAF10 AKT3 IL7 GPR17 POLR1C AKR1B10 EXOSC2 CCL2 INTS11 CD40LG SLC22A12 EID1 GNB1 CYLD CGB5 GNAI3 ATP10B DARS2 ABCB6 ESR2 SLC13A2 AURKA MYH7 HNRNPA2B1 ACTN1 CDC45 CAMK2A ADAP1 ERAP1 FADS2 CXCR2 ATR IL22RA1 ATP6V1B1 ITGA4 CHRNA7 ADSS2 GAPDH HLA-A FGF10 ADCY6 CACNA1H ATXN7 CD19 CDC23 CHMP3 CDH13 ALG10B DCXR EIF4E ADH1B CRIM1 PSMA3 ADCY7 APOA5 IL4 GNA15 E2F1 C5AR1 CD3D ANGPT2 BECN1 GABARAP CNOT2 GNGT1 COL13A1 CLIC5 ICAM1 CD33 E2F2 FUCA1 BMI1 CDK1 HSPA1B AMOT GRK1 CD34 CHAT OPN1MW2 ARHGEF10 MT-CO3 ARIH1 BNIP3 NCOR2 BSCL2 NUP133 CTSK AFF1 CRYAB ATP6V0B KPNB1 CALD1 NCBP1 FGF1 ABI3 ADCY8 CCND1 CAPZA1 ANGPTL3 DFFA ADRM1 GATA4 DNMT1 SF3A1 ADORA2A CLN6 ALG2 FYN FBLIM1 EHMT2 ADRB3 AMY2B AP1S1 ABCA2 CHUK AUH SLC12A1 FH ABL1 ACHE BAIAP2 ARHGAP4 DFFB CLDN1 COG1 ABLIM2 CHRM1 KPNA2 AZU1 UGP2 FOXO3 ALDH1A2 EBI3 DSC1 PPME1 CACNA1D DNA2 CYP11B1 ATP1A4 CYFIP1 DVL2 IARS1 UCHL3 ALG8 GRB10 ASF1A ERCC6 ARAP1 NLGN1 CHST13 B3GALT6 ACE CLCF1 SLC2A11 ARL8A IMMP2L BBOX1 APOA1 CHIT1 DUSP16 FOXO4 CKLF NR2E3 AMOTL2 SLC23A2 HSPD1 ATF2 KCNB2 PRKN AADAC KIF13B LARGE1 CSNK1D EIF2B1 APLN CPT1A FMR1 CDH1 CD209 ABCA8 AASDHPPT ATP2A2 IRF3 CCKAR KCNMB3 DAXX ATP7B ARID5A ACVR1B FGB CCNE2 ABCA4 FOS TAS1R3 CTNS AIMP2 APOB ELL COASY ABCA12 ABI2 CSF2RB APOBEC3G CACNA1B MTMR2 CHRNA1 CHAF1A HDAC10 IRAK2 SLC1A5 APH1A HRAS ST3GAL3 CD63 F2R DDX21 CHAF1B HDAC6 CDO1 ATG12 HDC CD1D BCR ADCY3 H3-3A POLA1 EPHB1 BGN BOC AP2B1 CAPNS1 ACAD11 ACSS1 ADORA1 FIG4 CPAP ADRA2C ADRA2A AGT CDK9 AKT1 KCNJ12 ISG20 ACTC1 SDHAF3 HDAC11 IL10RA DUSP6 ADRA1A CFLAR EIF2B4 ANKRD27 ACTB AKR1C3 GHRL ADAM17 DTX1 C6 ADAMTS9 ADCY10 ADH1C RPL29 AGXT CARD14 CACNA1A CAP1 DMD CASP3 GTF2B ATRX SLC12A2 ARPP19 F13B BHLHE41 DBR1 LEP TLE5 CARD11 C1QB CHPF CCDC88A MCM3 C3 ABLIM1 APPL1 AGRN EIF2S1 ACOX2 EIF2AK3 APOA2 GABRA1 CHRM2 ACOT1 AOPEP B3GNT4 APOBR FOLR3 ETS1 DSCAML1 BRCA1 ACTR3 AP1G1 BMAL1 ARSB DPM3 NQO1 CCL3 AMFR ALG12 CSGALNACT1 DDX20 CCL11 CDC16 DIAPH1 ARHGEF10L KCNK13 HSD17B3 ADAM18 AKR1C1 CD74 AAGAB BMP6 C3AR1 EGR1 APAF1 FUT8 BCL2 EEA1 CDKN2D POLR1D ADA FCER1G CAMKK2 ACTR1B PDPN CASR BRF1 PPP2CA FANCD2 B3GNT8 ABCB7 APP BIRC2 CAMK2D MAPK14 DCP1A DDB1 ADAR ALDH6A1 COMMD7 RPL10 CDC7 ANG ARHGAP35 ALDH1A3 ATXN2 CXCR4 CWC15 ASIC2 CTPS1 AFMID CHMP1A AVP CELF1 BSG CCR1 CCNT1 STX10 CCNE1 AKAP13 CARM1 BCCIP SLC10A2 CDKN1A ADCY1 LIMS1 ANAPC2 ABCC4 ANAPC5 AKAP3 ERBB4 ALX1 AHCY MED21 MAP2K3 IL2RG ADSL ACO1 AMIGO1 POLD2 CLIC1 APEH GNA14 B4GALT3 ALOX12B BABAM2 C9 DDX19B CRYAA HEXA ADIPOR2 YBX3 CPSF2 BUB1 CDT1 ABCG2 CYCS APH1B AIP CCT4 ANXA1 CALM1 EGLN1 BAX POT1 ARID5B MAP2 FAM3B DUSP3 ACVR2B ARAP2 INTS10 CD28 CHST11 PLA2G12A EIF2AK2 CPSF1 ATP6V0C BMPR1A GLIS2 ABCA1 SLC10A1 B3GALT5 PDE1B ATP7A ME3 GTF2F1 F2RL3 CCT3 B3GAT1 RAB3A AP1G2 MAP3K13 FARS2 RIDA CFL1 ABCB4 F10 ALOX15B CDC25A CCL1 IPPK ACAA2 CCKBR ALAS1 COX15 CUBN BRCA2 CTNNB1 BRSK1 NDUFA13 ACADL COLEC12 BTC KAT2B PARP1 KRAS FGF2 AKAP11 CYP3A4 ACR AHSG ADIPOR1 MED12 CDC42 CAMK2B ATP5F1A CDK12 B3GALT2 ATG7 NNT FOSL1 ADH5 ATXN1 EFNA5 FAP ARFGEF1 F11R AQP2 CDK5 POLD1 CHM CPSF6 EIF1AX CLTB EGF NELFB PKD2 ATG4C IPO5 ALB CA12 CETN2 ANAPC11 BIRC5 DPP4 AIPL1 GALR1 BNIP1 APBB1 MDFI CSH1 ABCC2 ITGB3BP ARHGDIB CHD2 ATF1 AP1M2 PTGDR AMIGO3 CDCA5 MLH1 AKT1S1 CASP8 ARHGEF1 NLRC4 MAP2K1 ALDH3B1 EIF1 GLMN AGMAT ARSD GTF3A CCNB1 AGPAT2 ACOT8 PRKACB DEFB1 POLB FKBP2 APPBP2 CSDE1 CD27 PEX1 IRF8 CARD18 CAPG CACNA1G CALM2 FNTA GPX1 GRB2 GINS2 ADRB2 CDKN3 H2AZ1 CDK5RAP1 BLVRA BTRC CHRNB1 LPCAT4 FAAH ACTL6B ACOT11 CLN5 FUT2 ABCF1 AGTR2 COL4A2 RIGI CD207 GABRA2 DNAJC5 ERCC5 BCAR1 GH1 GPLD1 APIP ATP6AP2 GNB3 PCNA APBB2 BCKDHA DLG1 SLC27A1 ALDOA ACADM ATP10D KRTCAP2 ERN2 COX18 AP1M1 ERCC2 ARHGEF11 EME1 ABCD3 WHRN CIRSR ACER3 BCAT1 CSF2RA CD2BP2 CHST1 DLD BARD1 GCG ANAPC10 ACVR1C ARAF DAZL CLN3 BAK1 AP1B1 CGA GMNN CALM3 C4A AGPAT3 AKR1D1 DGKA RIMS1 POLR2A ELP1 EXTL2 CDK2 CREBBP DLL1 ADAMTS3 RAB1A ASMTL AZI2 ALMS1 CENPH ATM CACNB2 MTIF2 SLC18A2 EBP ABRA ALG1 GRIK1 CD44 CYBA CCT8L2 MSRA FOXA3 MRPS15 ATP5F1B PAPSS2 PTPRC DUSP1 DUSP22 CYGB AKAP9 ALDOB GUCY1B1 CARTPT ATP1A2 EGFR CARD9 ADAM23 CALCB BST1 PMEPA1 AKAP1 ACOX3 CD79A LIG1 BCL3 ATOX1 FAU FAM3D FOLR2 ADCYAP1 CAV1 CANX IMPA1 CARS1 PRC1 AIFM3 IGF2 DDX25 CTRB2 CARD8 CHST12 DDT ATP5PB ALG6 AP2M1 BMP15 JUN GCKR ALPP COL4A4 GABBR1 CTSD SLC30A3 SLC14A1 GTF2A2 ADAMTS1 GUCA1B CSNK1A1 ADGRV1 LILRB1 ACP2 ACTL6A ART3 ELF3 ALDH4A1 ADK LIG3 BHMT BCL2L1 FSHR POLA2 APOC3 DES GTF2A1 CBX1 CSF1 ASAH1 ANXA10 RHAG AKT2 ARID1B MBD4 LSM4 DMRT1 COG3 CNFN ABCB11 FGF18 CNOT11 ARAP3 CEP290
